Paper: PMC12435838 (part 2 of 2)
Source: Rummagene, which extracts columns of genes from supplementary tables. Genes are given as human symbols even where the study used another organism, and not in the table's order.

Column: jci-135-168962-s284.xls-Supplementary_Data_4-gene
Genes (1903): A2M A4GALT AAMDC AAMP ABCG1 ABHD17A ABHD2 ABI3BP ABLIM1 ACADVL ACAP2 ACAT1 ACKR2 ACKR3 ACP1 ACTB ACTN1 ACTN4 ACTR10 ACTR1A ACTR2 ACTR3 ACVRL1 ADAM10 ADAMTS4 ADAMTS9 ADAR ADCY4 ADD1 ADD3 ADGRF5 ADGRG3 ADI1 ADIPOR1 ADIRF ADM ADRM1 AFAP1L1 AFF4 AGFG2 AGTRAP AHNAK AHSA1 AK2 AK4 AK6 AKAP12 AKAP13 AKAP9 AKIRIN2 AKR1A1 AKR1C1 AKR1C2 AKR1C3 ALDH1A1 ALDH2 ALDOA ALG5 AMD1 ANAPC11 ANAPC16 ANAPC5 ANGPT2 ANKRD10 ANKRD11 ANKRD12 ANKS1A ANTXR2 ANXA1 ANXA11 ANXA2 ANXA3 ANXA4 ANXA5 ANXA7 AP1S2 AP2A2 AP2S1 AP3S1 APH1A APLP2 APMAP APOD APOL3 APOLD1 APP APPL1 APRT ARF3 ARF4 ARF5 ARF6 ARG2 ARGLU1 ARHGAP29 ARHGDIA ARHGEF12 ARID1B ARID4B ARID5A ARID5B ARL1 ARL2 ARL4A ARL5A ARL6IP1 ARL6IP4 ARL8B ARPC1A ARPC1B ARPC2 ARPC3 ARPC4 ARPP19 ARRDC2 ARRDC3 ASAH1 ASAP1 ASGR1 ASH1L ASXL1 ATF3 ATF4 ATG3 ATP13A3 ATP1A1 ATP1B3 ATP2B1 ATP6V0B ATP6V0C ATP6V0D1 ATP6V0E1 ATP6V1B2 ATP6V1E1 ATP6V1F ATP6V1G1 ATRAID ATXN10 AUP1 B2M B4GALT1 BAALC BACE2 BAD BAG1 BAG6 BAIAP2 BANF1 BAX BAZ1A BAZ2B BCAM BCAP29 BCAP31 BCAR1 BCL2L1 BCL7C BCLAF1 BDP1 BEX4 BHLHE40 BID BIRC6 BLOC1S1 BLTP1 BMP2 BMP2K BNIP3 BNIP3L BOD1L1 BORCS7 BPTF BRD2 BRD4 BRD7 BRI3 BRK1 BSG BTBD7 BTF3 BTG1 BTG2 BTG3 BUB3 BZW1 C1D C1QBP C2CD4B CACYBP CALCOCO2 CALCRL CALD1 CALM1 CALM2 CALM3 CALR CALU CAMK1 CAMK2D CAMLG CAMTA1 CANX CAP1 CAPN2 CAPNS1 CAPZA1 CAPZA2 CAPZB CARD10 CARD16 CARD8 CARHSP1 CASP4 CAST CAV1 CBX3 CCDC124 CCDC47 CCDC50 CCDC80 CCDC82 CCDC85B CCDC88A CCL14 CCL2 CCL21 CCND1 CCND3 CCNDBP1 CCNG1 CCNI CCNL1 CCPG1 CCT2 CCT3 CCT4 CCT5 CCT6A CCT7 CCT8 CD151 CD164 CD200 CD320 CD34 CD36 CD38 CD46 CD47 CD59 CD63 CD74 CD81 CD99 CDC25B CDC26 CDC37 CDC42BPA CDC42EP2 CDC42EP5 CDC42SE1 CDC5L CDH13 CDH5 CDIPT CDK4 CDKN1A CDKN1B CDKN1C CDV3 CEBPB CEBPD CEP170 CEP68 CEP85L CFAP97 CFH CFI CFL2 CFLAR CHCHD10 CHD1 CHD4 CHD9 CHIC2 CHMP1B CHMP2A CHMP4B CHRDL1 CHST12 CHST15 CHTOP CIB1 CIRBP CISD1 CKS1B CKS2 CLCN3 CLDN5 CLDND1 CLEC2B CLIC1 CLIC2 CLIC4 CLK1 CLNS1A CLTB CLTC CLU CMPK1 CNBP CNIH1 CNIH4 CNKSR3 CNN3 CNPY2 CNRIP1 CNST CNTNAP3B COA3 COL18A1 COL4A1 COL4A2 COL6A2 COLEC12 COMT COPB1 COPB2 COPE COPRS COPS2 COPS6 COPZ1 COQ10B CORO1B CORO1C COTL1 COX16 COX17 COX5A COX5B COX6A1 COX6C COX7A1 COX7A2 COXFA4 CPNE3 CPNE8 CRACR2B CREB3 CREBRF CREM CRIM1 CRIP2 CRTAP CSGALNACT1 CSNK2B CSRP2 CST3 CSTB CTBS CTDNEP1 CTHRC1 CTNNB1 CTNND1 CTSA CTSB CTSD CTSH CTSL CTSS CTSZ CTTN CTTNBP2NL CWC15 CXCL2 CXCL8 CXXC5 CYB5A CYB5B CYB5R3 CYBA CYC1 CYLD CYP1B1 CYSTM1 DAAM1 DAB2 DAZAP2 DBI DBN1 DCAF7 DCTN2 DCTN3 DCTN6 DCTPP1 DCXR DDAH2 DDIT3 DDIT4 DDOST DDT DDX1 DDX17 DDX18 DDX21 DDX24 DDX39A DDX3X DDX46 DDX5 DEDD DEGS1 DERL1 DGUOK DHODH DHPS DHRS7 DHX36 DKK3 DLC1 DLG1 DMTN DNAJA1 DNAJB1 DNAJB11 DNAJB14 DNAJB4 DNAJB6 DNAJC21 DNASE1L3 DOCK5 DOCK6 DOCK9 DPM3 DPP7 DPYSL2 DPYSL3 DSP DST DSTN DUSP1 DUSP5 DUSP6 DUT DYNC1H1 DYNC1I2 DYNLL1 DYNLRB1 DYNLT1 DYNLT3 EAPP EBPL ECH1 ECHDC1 ECHS1 ECSCR EDNRB EEA1 EEF1A1 EEF1B2 EEF1G EEF2 EEIG1 EFEMP1 EFNA1 EFNA5 EFNB2 EGFL7 EGLN2 EGLN3 EHD2 EID1 EIF1 EIF3A EIF3B EIF3D EIF3E EIF3I EIF3J EIF4A1 EIF4A2 EIF4E EIF4E2 EIF4EBP1 EIF4G1 EIF5 EIF5A EIF5B EIF6 ELAVL1 ELF1 ELF2 ELK3 ELL2 ELN ELOVL1 ELOVL5 EMC3 EMC4 EMC6 EMC7 EMCN EMD EMP1 EMP2 ENDOD1 ENG ENO1 ENOSF1 ENSA ENTREP1 ENY2 EPB41L2 EPC1 EPHB4 EPHX1 EPN1 EPS15 ERGIC3 ERH ERICH1 ERP44 ERRFI1 ESAM ESD ESF1 ETFA ETFB ETS1 ETS2 EWSR1 F11R F2RL3 F8 FABP4 FABP5 FAM107B FAM120A FAM133B FAM162A FAM177A1 FAM32A FAM3C FAM43A FAM50A FAM89A FAM89B FBL FBLN5 FBXO7 FCGRT FDPS FEZ2 FGFR1 FGL2 FHL1 FIBP FILIP1L FIP1L1 FIS1 FKBP1A FKBP2 FKBP4 FLNA FLNB FLOT1 FLT4 FMOD FN1 FNIP2 FNTA FOS FOSB FOXN3 FOXO1 FOXP1 FRG1 FRMD4B FRMD6 FSCN1 FSTL1 FTH1 FTL FUNDC2 FUS FXYD5 FXYD6 FYRD1 GABARAP GABARAPL1 GABARAPL2 GADD45A GADD45B GADD45GIP1 GALNT1 GALNT18 GANAB GAPDH GAS6 GATA2 GBE1 GBP2 GDI2 GGNBP2 GGT5 GHITM GIMAP1 GIMAP4 GIMAP5 GIMAP6 GIMAP7 GIMAP8 GJA1 GLIPR2 GLIS3 GLRX3 GLRX5 GLS GLUL GMFG GNAI2 GNAS GNB1 GNB2 GNG10 GNG11 GNG5 GOLGA4 GOLGA7 GOLGB1 GOLPH3 GORASP2 GPAA1 GPI GPM6A GPR146 GPRC5B GPX4 GRAP GRHPR GRINA GRN GRPEL1 GSDMD GSN GSPT1 GSTK1 GSTO1 GSTP1 GTF2H5 GTF2I GTF3A GTF3C6 GUK1 GUSB GYPC HADHB HAGH HAPLN3 HAX1 HBP1 HDAC2 HDGF HEBP1 HEBP2 HECTD1 HES1 HES4 HEXB HHEX HIF1A HIF3A HIGD1A HILPDA HINT1 HK1 HLA-A HLA-B HLA-C HLA-DPA1 HLA-DPB1 HLA-DRA HLA-DRB1 HLA-F HM13 HMG20B HMGA1 HMGB2 HMGN2 HMGN3 HMOX1 HNRNPA0 HNRNPAB HNRNPC HNRNPD HNRNPF HNRNPH1 HNRNPH2 HNRNPH3 HNRNPR HNRNPU HOMER3 HOXD8 HP1BP3 HPCAL1 HRAS HRCT1 HS3ST1 HSD17B11 HSD17B12 HSD3B7 HSF1 HSP90AA1 HSP90AB1 HSPA1A HSPA1B HSPA5 HSPA8 HSPD1 HSPG2 HSPH1 HTATIP2 HTRA1 HTRA2 HYAL2 HYCC1 IARS2 ICAM1 ICAM2 ID1 ID2 ID3 IER2 IER3 IER3IP1 IER5 IFI16 IFITM2 IFITM3 IFNGR1 IFNGR2 IFRD1 IFRD2 IFT43 IGF1 IGFBP4 IGFBP5 IGFBP7 IL1R1 IL32 IL33 IL6ST ILF2 ILK IMP3 IMPDH2 INO80C INSIG1 IPO11 IQCK IQGAP1 IRF1 IRF2 IRF2BP2 IRF7 IRF8 ISCU ISG20 ISYNA1 ITGA1 ITGA5 ITGA6 ITGA9 ITGAV ITGB1 ITGB1BP1 ITGB4 JAGN1 JAK1 JMJD1C JUN JUNB JUND JUP KANK3 KAT6A KBTBD11 KCTD12 KCTD17 KDM6B KDR KDSR KGD4 KHDRBS1 KIAA1191 KIF1C KLF10 KLF2 KLF3 KLF4 KLF6 KLF9 KLHL24 KMT2A KMT2C KMT2E KPNA4 KPNB1 KRR1 KRT10 KRT18 KRTCAP2 KTN1 KXD1 LACTB LAMA4 LAMB2 LAMP1 LAMP2 LAMTOR1 LAMTOR2 LAMTOR4 LAMTOR5 LAPTM4A LAPTM5 LAYN LBR LDB2 LDHA LENG8 LGALS1 LGALS3 LGALS9 LGMN LIMCH1 LIMS1 LIPA LMNA LMO2 LOX LPP LRP10 LRP5 LRPAP1 LRRC1 LRRC59 LRRFIP1 LRRFIP2 LSM2 LSM3 LSM4 LSM5 LSM6 LTBP4 LTBR LTC4S LUC7L3 LUZP1 LY6E LY96 LYN LYPLA1 LYVE1 MACF1 MAD2L2 MAF MAF1 MAFF MAFG MAGED2 MAGI1 MAGOH MAML2 MAN1A1 MANF MAP1B MAP1LC3B MAP2K2 MAP3K8 MAP4 MAP4K2 MAP4K4 MAPK1IP1L MAPK3 MARCKS MARCKSL1 MAT2A MAT2B MAX MBD2 MBNL1 MBNL2 MCFD2 MCL1 MCUR1 MDFIC MDH1 MDK MEA1 MEAF6 MED28 MEF2A MEF2C METAP2 METRNL METTL9 MFAP4 MFNG MGAT1 MGLL MGP MGST2 MGST3 MID1 MIDN MIEN1 MIF MKNK2 MLF2 MMADHC MMP14 MMRN1 MOB2 MOB4 MORF4L1 MPG MPP7 MPZL1 MRC1 MRPL13 MRPL14 MRPL15 MRPL17 MRPL20 MRPL22 MRPL33 MRPL34 MRPL36 MRPL41 MRPL47 MRPL52 MRPL54 MRPL57 MRPS18C MRPS34 MRPS6 MRPS7 MSN MSRB3 MT1E MT1X MT2A MTCH2 MTDH MTIF3 MVP MXD4 MXRA7 MYADM MYC MYCBP2 MYCT1 MYDGF MYH10 MYH9 MYL12A MYL12B MYO1C MZT2B N4BP2L1 N4BP2L2 NAA10 NAA20 NAA38 NACA NAMPT NANS NAP1L1 NAPA NARF NBEAL1 NBL1 NCK1 NCKAP1 NCOA4 NCOA7 NDFIP1 NDUFA11 NDUFA12 NDUFA13 NDUFA2 NDUFA3 NDUFA5 NDUFA6 NDUFA8 NDUFAB1 NDUFAF3 NDUFB1 NDUFB10 NDUFB2 NDUFB3 NDUFB4 NDUFB6 NDUFB7 NDUFB8 NDUFB9 NDUFC1 NDUFC2 NDUFS2 NDUFS5 NDUFS6 NDUFS7 NDUFV1 NDUFV2 NDUFV3 NECAP2 NEDD8 NELFE NENF NFAT5 NFATC1 NFIA NFIB NFKB1 NFKB2 NFKBIA NGDN NGRN NHERF2 NHP2 NID1 NINJ1 NIPBL NKTR NME1 NME2 NNMT NOP10 NOSIP NOTCH1 NPC2 NPEPPS NPM1 NPTN NR1H3 NR2F1 NR2F2 NR3C1 NRBP1 NRIP1 NRN1 NRP2 NSA2 NT5C3B NT5E NTAN1 NTN1 NTN4 NTPCR NTS NUCB1 NUCKS1 NUDT4 NUFIP2 NUPR1 NUTF2 NXN OAF OAZ1 OAZ2 ODC1 ODF2L OLA1 OLFM1 OPTN ORMDL2 OS9 OSBPL1A OSTC OSTF1 OTUB1 P4HA1 P4HB PABPC1 PAIP1 PAIP2 PAK2 PALM PAM PARD6G PARK7 PARVB PAWR PCBD1 PCBP1 PCBP2 PCID2 PCM1 PCMTD1 PCNP PDAP1 PDCD10 PDCD5 PDE2A PDE4B PDE4D PDHB PDK4 PDLIM1 PDLIM3 PDLIM4 PDPN PEA15 PEAR1 PEBP1 PECAM1 PEF1 PELI1 PERP PET100 PFDN1 PFDN2 PFKL PFKP PFN1 PGAM1 PGK1 PGM2L1 PGM5 PGRMC1 PHACTR2 PHF1 PHF11 PHF20 PHF5A PHLDA1 PHLDB2 PHPT1 PHYKPL PICALM PIEZO1 PIEZO2 PIH1D1 PIK3C2A PIM3 PIN1 PIR PITHD1 PITPNB PJA2 PKHD1L1 PKIG PKM PKN1 PKN2 PLA1A PLAC9 PLCG2 PLEC PLEKHG1 PLIN2 PLIN5 PLP2 PLPP1 PLPP3 PLSCR1 PLSCR4 PLXDC2 PLXND1 PMF1 PML PMP22 PNKD PNN PNP PNPLA2 PNRC1 PNRC2 PODXL POLE4 POLR2B POLR2E POLR2H POLR2I POLR2J POLR2J3 POLR2L POLR3GL POMP PON2 PPA1 PPDPF PPFIBP1 PPIA PPIB PPIC PPIG PPP1CA PPP1CB PPP1R10 PPP1R14B PPP1R15A PPP1R18 PPP1R2 PPP2CA PPP2CB PPP2R1A PPP2R5A PPP3CA PPP3CC PPP4C PPP6C PQBP1 PRCP PRDM2 PRDX1 PRDX2 PRDX3 PRELID1 PRELID3B PRELP PRKAA2 PRKAR1A PRKDC PRMT1 PRNP PROCR PROX1 PRP4K PRPF38B PRPF8 PRR13 PRR5 PRSS23 PSENEN PSIP1 PSMA1 PSMA2 PSMA3 PSMA4 PSMA5 PSMA6 PSMB1 PSMB10 PSMB2 PSMB3 PSMB5 PSMB6 PSMB7 PSMB8 PSMB9 PSMC1 PSMC2 PSMC3 PSMC4 PSMC5 PSMC6 PSMD11 PSMD13 PSMD14 PSMD3 PSMD6 PSMD7 PSMD8 PSME1 PSME2 PSMF1 PSMG2 PTGES3 PTMA PTMS PTOV1 PTP4A1 PTP4A2 PTPN14 PTPRB PTPRE PTX3 PXDC1 PXDN PXN QKI QSOX1 RAB10 RAB11A RAB11B RAB11FIP1 RAB1A RAB1B RAB21 RAB32 RAB5C RAB7A RAB8A RAB9A RABAC1 RABGGTB RAC1 RAD23A RAI14 RALB RALBP1 RALGAPA2 RALGDS RALY RAMP2 RAN RANBP1 RANBP2 RAP1A RAP1B RAPGEF5 RARRES2 RASIP1 RASSF1 RB1CC1 RBBP4 RBBP6 RBM17 RBM25 RBM3 RBM39 RBM4 RBM42 RBM7 RBM8A RBMS1 RBMX RBP1 RBPJ RBPMS RBX1 RCAN1 RCN1 RCN2 RDX RECQL REEP3 REG1A REL RELA RELB RELN RER1 REST REV3L RFK RGL2 RGS16 RHEB RHOA RHOB RHOC RHOG RHOJ RIF1 RNASEK RNF11 RNF114 RNF13 RNF130 RNF149 RNF181 RNF5 RNH1 ROBO4 ROCK1 ROCK2 RORA RPGR RPL10A RPL11 RPL13A RPL15 RPL17 RPL18 RPL21 RPL23 RPL23A RPL24 RPL26 RPL27 RPL27A RPL3 RPL30 RPL31 RPL35 RPL35A RPL36A RPL37 RPL37A RPL38 RPL39 RPL41 RPL5 RPL6 RPL7 RPL7A RPL8 RPL9 RPLP0 RPLP1 RPN1 RPS10 RPS11 RPS13 RPS16 RPS17 RPS18 RPS19 RPS19BP1 RPS2 RPS20 RPS23 RPS24 RPS25 RPS26 RPS27A RPS27L RPS29 RPS3 RPS3A RPS4X RPS4Y1 RPS5 RPS6 RPS6KA2 RPS9 RPSA RRAGA RRBP1 RRP7A RSL1D1 RSL24D1 RSRC2 RSRP1 RSU1 RTCB RTF1 RTN4 RWDD1 S100A11 S100A16 S100A4 S100A6 S1PR1 SAR1A SARAF SASH1 SAT1 SBF2 SCAF11 SCAMP2 SCAMP3 SCARB2 SCGB3A1 SCN3A SCN3B SCNN1B SCOC SCP2 SDCBP SDF2L1 SDF4 SDHA SDHB SDHC SDHD SEC11A SEC11C SEC13 SEC14L1 SEC61G SEC62 SECISBP2 SEMA3A SEMA3D SEMA6A SEPHS2 SERF2 SERINC1 SERINC3 SERPINB1 SERPINB6 SERPINE1 SERPING1 SERTAD1 SET SETX SF1 SF3A2 SF3B2 SF3B4 SFPQ SGCE SGK1 SH2D3C SH3BGRL SH3BGRL2 SH3BGRL3 SH3BP5 SHC1 SHC2 SHE SHISA5 SHMT2 SIGIRR SIN3B SIRPA SKAP2 SKIC8 SKIL SKP1 SLC12A7 SLC16A3 SLC25A11 SLC25A3 SLC25A37 SLC25A39 SLC25A5 SLC27A3 SLC2A3 SLC35B1 SLC35F6 SLC38A1 SLC38A2 SLC39A1 SLC39A14 SLC3A2 SLC43A3 SLC44A2 SLC4A7 SLC5A3 SLC7A1 SLC9D1 SLCO2B1 SLIRP SLK SLTM SMAD1 SMAD5 SMAGP SMARCA2 SMARCE1 SMC3 SMG1 SMIM12 SMIM19 SMTN SMYD2 SNAP23 SNAPC1 SNCA SNCG SNF8 SNRNP27 SNRPA SNRPA1 SNRPB SNRPB2 SNRPC SNRPD1 SNRPD2 SNRPE SNRPF SNRPG SNRPN SNTB2 SNX17 SNX2 SNX3 SNX6 SNX9 SOCS2 SOCS3 SON SORBS1 SORBS3 SOX18 SOX4 SP100 SPAG9 SPCS1 SPEN SPHK1 SPPL2A SPRY1 SPSB3 SPTAN1 SPTBN1 SPTLC1 SPTLC2 SQSTM1 SRGN SRM SRP9 SRPK1 SRPX SRRM2 SRSF2 SRSF5 SRSF8 SRSF9 SS18L2 SSBP1 SSBP4 SSH1 SSNA1 SSR1 SSRP1 SSU72 ST13 ST6GAL1 ST6GALNAC3 STAB1 STAP2 STARD7 STAT3 STC1 STIP1 STK25 STMN1 STOM STOML2 STRAP STUB1 STX11 STX4 STXBP6 SULF2 SUMO1 SUMO2 SUMO3 SUN1 SUN2 SUPT4H1 SURF1 SVIL SVIP SWAP70 SYNCRIP SYNE1 SYNE2 SYNGR2 SYNM SYPL1 SZRD1 TACC1 TAF10 TAF15 TAF1D TAGLN2 TAL1 TALDO1 TAOK1 TAP1 TAPBP TAX1BP3 TBC1D15 TBCB TBL1XR1 TBPL1 TBX1 TC2N TCEA1 TCEAL3 TCEAL4 TCEAL8 TCF25 TCP1 TEAD2 TECR TERF2IP TFF3 TFG TFPI TGFB1 TGFB1I1 TGFB2 TGFBR2 TGFBR3 TGIF1 TGM2 TGOLN2 THBD THRAP3 TIE1 TIFA TIMM8B TIMMDC1 TIMP1 TIMP2 TIMP3 TIPARP TJP1 TKT TLE1 TLE4 TLL1 TLN1 TM2D3 TM4SF1 TM4SF18 TM9SF2 TM9SF3 TMA7 TMBIM1 TMBIM4 TMBIM6 TMCO1 TMED2 TMED5 TMED9 TMEM100 TMEM109 TMEM120A TMEM126B TMEM140 TMEM141 TMEM147 TMEM14B TMEM165 TMEM167A TMEM179B TMEM204 TMEM205 TMEM219 TMEM230 TMEM255B TMEM259 TMEM50A TMEM50B TMEM59 TMEM70 TMOD3 TMSB10 TMSB4X TMTC1 TMX1 TMX4 TNFAIP1 TNFRSF14 TNFRSF1A TNFRSF4 TNFSF10 TNIP1 TNIP2 TNRC6B TNS1 TNS2 TNXB TOMM22 TOMM5 TOP1 TPI1 TPM1 TPM3 TPM4 TPR TPT1 TRA2B TRAM1 TRAPPC1 TRAPPC2L TRAPPC3 TRAPPC6A TRIM22 TRIM44 TRIOBP TRIP10 TRIP11 TRIP12 TRMT112 TSC22D1 TSC22D2 TSC22D3 TSC22D4 TSG101 TSHZ2 TSPAN12 TSPAN18 TSPAN3 TSPAN4 TSPAN5 TSPAN7 TSPO TTC19 TTC3 TTN TUBA1A TUBA1B TUBA1C TUBA4A TUBB TUBB6 TUFM TUSC2 TUSC3 TWF2 TXN TXNDC12 TXNDC9 TXNIP TXNL1 TXNL4A U2AF1 U2SURP UACA UBA2 UBA52 UBB UBC UBE2B UBE2D1 UBE2D3 UBE2E1 UBE2E3 UBE2H UBE2I UBE2J1 UBE2L6 UBE2M UBE2V2 UBE3A UBL5 UBTD1 UBXN1 UGP2 UNC5B UPF3A UQCC2 UQCC3 UQCR10 UQCR11 UQCRC1 UQCRC2 UQCRFS1 UQCRQ USP13 UTRN UVRAG VAMP2 VAMP3 VAMP5 VAT1 VBP1 VCP VDAC1 VDAC3 VEGFB VGLL4 VIM VKORC1 VMP1 VPS13C VPS26A VPS28 VPS35 VPS36 VWF WAC WASL WBP2 WDR1 WDR83OS WFS1 WNK1 WSB1 WTAP WWTR1 XBP1 XRCC6 XRN2 YBX3 YES1 YIF1A YIPF3 YME1L1 YPEL2 YPEL3 YPEL5 YTHDC1 YWHAB YWHAH YWHAQ YY1 ZBED11 ZBTB10 ZBTB20 ZBTB7A ZDHHC14 ZEB1 ZFAND5 ZFP36 ZFP36L1 ZFP36L2 ZFYVE21 ZNF22 ZNF267 ZNF385D ZNF428 ZNF467

Column: jci-135-168962-s284.xls-Supplementary_Data_5-Unnamed_0
Genes (383): ACSL3 ACSL6 ACTB AK3 AK9 AKAP9 ALDH2 ALG11 ANGPT2 ANKHD1-EIF4EBP3 ANKRD11 ANKRD12 ANKRD36 ANKRD36B ANKRD36C ANXA2 APOBEC3A APOL1 ARFGAP2 ARGLU1 ARHGAP18 ARID4B ARL5B ARMC10 ATOX1 ATP9B ATXN2 BACE2 BAZ2B BCDIN3D BCL3 BCLAF1 BEND7 BLOC1S6 C2CD3 CAMK2N1 CARF CCDC142 CCDC88A CCL21 CCN1 CD151 CD36 CD82 CD96 CDKN1A CEP68 CFAP54 CFL1 CHST12 CLCN3 CLU CNOT4 COTL1 COX4I1 COX6B1 COX6C COX7C COX8A CPS1 CRTAP CST3 CTSH CWC25 CXCL2 CYB561A3 CYSLTR1 DCUN1D2 DCXR DDX39B DDX3Y DMTF1 DNAJC21 DNAJC25-GNG10 DNASE1L3 DOCK5 DST EEF1A1 EFEMP1 EIF3C EIF3CL EIF4A1 ELAPOR1 ESCO2 FAM228B FAU FAXC FBLIM1 FBLN2 FBXO48 FEM1A FILIP1 FKBP1A FLT4 FMN1 FSCN3 FSIP2 FTL FXYD5 GAPDH GBP4 GGPS1 GK5 GNAS GNB5 GNG5 GOLGB1 GPATCH2 GPIHBP1 GPSM2 GTF2H2 GTF2IRD2 GTPBP4 HES1 HIF3A HLA-C HMCN2 HNRNPA2B1 HSP90B1 HSPA1A HSPA1B HSPA4L HSPA8 HSPB1 ICA1L ID3 IFITM2 IFITM3 IGFBP2 IGFBP4 IGFBP5 IGFBP7 IKZF3 IQCJ-SCHIP1 IRS2 ISG20L2 ITGA1 KANSL3 KAT6B KCNK6 KCNMB1 KCP KIAA1328 KPNA5 L2HGDH LAIR1 LGALS1 LOC102724594 LRCH3 LRRC32 LRRC58 LTBR LUC7L3 LUM LYRM7 LYVE1 MAB21L3 MACC1 MACF1 MARCKSL1 MATR3 MEMO1 METTL21A MGAT4A MGLL MICAL3 MIF MIPOL1 MORC4 MPV17L MRC1 MT1G MT2A MTHFD1 MTMR9 MTUS1 MYH7B MYL6 N4BP2L2 NABP1 NDUFS5 NEDD4 NIPBL NKTR NME1-NME2 NMNAT3 NPIPB3 NPIPB4 NPIPB5 NUTF2 ODF2L OPHN1 ORC4 P2RX7 PALM2AKAP2 PCBP2 PCSK7 PDE3B PDLIM1 PFN1 PHACTR4 PHAX PHKB PIGL PIGN PLAAT4 PNN PNP PNPLA2 PNPT1 POLR2L POMGNT1 PPDPF PPIA PPP1R3B PRKAR1B PRSS27 PSME1 PTGR1 PTMA PTMS QTMAN RAB3B RARRES2 RBL1 RBM27 RBM39 REL RELB RELN REV3L RFFL RGPD5 RGS16 RHOA RHOB RNF14 RNF170 ROMO1 RPAP2 RPGR RPL10 RPL11 RPL12 RPL13 RPL14 RPL18 RPL18A RPL19 RPL21 RPL22 RPL24 RPL26 RPL28 RPL29 RPL30 RPL32 RPL35 RPL35A RPL36 RPL37 RPL37A RPL38 RPL39 RPL6 RPL7A RPL8 RPLP0 RPLP1 RPLP2 RPS12 RPS13 RPS15 RPS15A RPS19 RPS20 RPS21 RPS23 RPS24 RPS25 RPS26 RPS27 RPS27A RPS28 RPS3 RPS4X RPS4Y1 RPS5 RPS6KA5 RPS7 RPS8 RPSA RSRP1 RTN4 RUNDC1 S100A10 S100A11 SAMD12 SAMD4B SAR1A SBF2 SCHIP1 SDC4 SEC23A SEMA3E SEMA6B SERF2 SH3BGRL2 SH3BGRL3 SLC16A7 SLC35E3 SLC43A2 SMG1 SNCG SPHK1 SQSTM1 SRGAP2B SRGAP3 SRPX SRSF5 STAB1 SUN1 SYNE1 SYNE2 SYTL2 TARBP1 TBC1D15 TBC1D8B TBCK TF TFF3 TFPI TGFB1 TGM2 TIE1 TIMP1 TIMP2 TLCD2 TMA7 TMBIM4 TMC8 TMEM258 TMEM45A TMSB10 TOMM7 TPGS1 TPM1 TPT1 TRIB1 TRIM52 TRIM56 TRIP11 TSHZ2 U2AF1 UACA UBA52 UBE2V1 UMOD USP8 UTRN VAMP5 VAT1 VIM VSTM4 VWCE VWF WDPCP WDR83 XIAP YIPF6 ZBED6 ZBTB16 ZC3H11A ZFP36 ZFYVE16 ZKSCAN1 ZNF385D ZNF461 ZNF526 ZNF556 ZNF605 ZNF665 ZZEF1

Column: jci-135-168962-s284.xls-Supplementary_Data_6-Unnamed_0
Genes (7): CD81 CLU EIF1 JUND NAP1L1 NNMT RPL27A

Column: jci-135-168962-s284.xls-Supplementary_Data_7-Unnamed_0
Genes (108): ACSL6 ACTB ALDH2 APOLD1 ARMC10 ATP9B BLOC1S6 BPTF BRI3 C2CD3 CAMK2N1 CCDC142 CCN1 CD36 CD81 CD82 CHST12 CST3 DNAJC21 EEF1A1 EFEMP1 EIF4A1 FBLIM1 FBXO48 FTL GAPDH HLA-DRB5 IFITM2 IFITM3 IGFBP5 IGFBP7 KPNA5 L2HGDH LOC102724594 LTBR LYVE1 MARCKS MATR3 MICAL3 MORC4 MRC1 MT1G MTHFD1 MTUS1 N4BP2L2 NABP1 NAP1L1 NEDD4 NKTR NME1-NME2 NMNAT3 NNMT NPIPB5 ODF2L ORC4 PHACTR4 PIGN PNPT1 POLR2L PPDPF PPIA RAB3B RCC1 REL RPL10 RPL12 RPL18 RPL19 RPL21 RPL27A RPL28 RPL29 RPL32 RPL37 RPL39 RPL7 RPL8 RPLP0 RPLP1 RPS12 RPS15 RPS20 RPS26 RPS28 RPS4X RPS4Y1 RPS7 RPS8 SASH1 SEMA6B SRGAP2B SRGAP3 SYNE2 SYTL2 TBC1D15 TFF3 TMSB10 TPGS1 U2AF1 UACA VWF XIAP YIPF6 ZBED6 ZC3H11A ZNF385D ZNF526 ZNF605

Column: jci-135-168962-s284.xls-Supplementary_Data_8-Unnamed_0; jci-135-168962-s284.xls-Supplementary_Data_8-gene
Genes (208): ABI3BP ACKR1 ADAM15 ADGRF5 ADGRL2 ADGRL4 ADH5 AKAP12 ANXA11 AP1S2 APBB2 APOL1 ARF6 ARHGDIB ARHGEF3 ASS1 ATP6AP2 B2M BIRC3 BST2 C1QTNF1 CALCOCO2 CARD16 CCDC69 CCDC85B CCL2 CCL21 CCL23 CCPG1 CD40 CD74 CD93 CEACAM1 CIITA CLDN5 CLEC14A CLEC3B CLIC4 COL3A1 COTL1 CSRP1 CTSC CX3CL1 CXCL11 CXCL16 DLC1 DUSP23 EFEMP1 EFNB1 EHD4 EMCN EMP3 ENG ENTPD1 EPAS1 ESAM EXOC3L2 FABP4 FAM107A FAM167B FKBP1A FKBP5 FLT1 GBP4 GIMAP6 GNA11 GOLM1 GSN HEG1 HIPK2 HLA-B HLA-DMA HLA-DMB HLA-DOA HLA-DPA1 HLA-DPB1 HLA-DQA1 HLA-DQA2 HLA-DQB1 HLA-DRA HLA-DRB1 HLA-DRB5 HOXB2 HOXB7 HPCAL1 HYAL2 ICAM1 ICAM2 ID3 IFI27 IFI35 IFI44 IFI44L IFI6 IFITM1 IGFBP5 IL15RA IL18BP IL32 IL4R INMT IRX3 ITM2A JAM2 KCNIP4 KLF7 KLF9 LAP3 LDHA LHX6 LIFR LIMS2 LPAR6 LRATD2 LRRC32 MALL MCAM MEIS2 MIDEAS MMRN1 MMRN2 MPZL2 MYL12B MYLK NDUFAF3 NEURL1B NHERF2 NOS3 NOSTRIN NOTCH4 NPDC1 NQO1 NTAN1 NUAK1 OSMR PBX1 PDLIM5 PDPN PECAM1 PIK3C2A PINK1 PLA1A PLAT PLPP1 PLPP3 PLVAP PMP22 PODXL POMP PRCP PROX1 PSMB10 PSME2 PTPRB PTPRG RAB5A RABGGTB RAMP3 RASA4 RASSF3 RBMS2 RBP5 RBP7 RDX RHOA RNASE1 RPS4Y1 RRAS S100A11 S100A6 S1PR1 SELE SELP SERPINH1 SGK1 SH3BP5 SLC44A2 SLC8A1 SLCO2A1 SPARC SYNE2 TAGLN2 TCEAL8 TCN2 TEK TFF3 TFPI THY1 TINAGL1 TKT TM4SF18 TMEM47 TMEM88 TMSB4X TMTC1 TNFRSF1A TNFSF10 UBB UBD UHMK1 UPP1 VAMP5 VCAM1 VWA1 WWP1 XAF1 YWHAB ZC3HAV1
